Source: Rummagene, which extracts columns of genes from supplementary tables. Genes are given as human symbols even where the study used another organism, and not in the table's order.

Genes (1679): RACK1, ARGLU1, MAFG, LCN2, PSMB9, SKIL, RBM25, IFIT2, BOD1L1, MAP3K3, SEC22B, UPP1, GMFG, GSTO1, S1PR4, CYP4F3, MBP, APAF1, IMPDH1, CLCN7, C6orf62, CD69, ACAP2, STEAP4, BLTP1, PLAU, POLR2L, MBNL1, METTL9, TP53INP1, TNFSF14, RGL4, MYL12A, MACROH2A1, MLLT6, PSTPIP1, FGD4, NIBAN1, ARHGAP25, ANP32A, LTB4R, SLC6A6, ATP8B4, DDX60L, HYCC2, CMPK2, LRRFIP1, ABHD2, ISG20, NSUN5, VAT1, LIMD2, BBLN, ABCA7, NDUFB9, HLA-B, HBEGF, H2BC21, NFE2, DRAP1, LPAR2, PARP8, PTBP3, CHST15, PPP2R5A, MYO9B, ASAH1, ARHGEF40, PBX2, G0S2, TLR6, TPT1, PLP2, SLCO4C1, NADSYN1, RC3H1, ATP5MG, BST2, RHOH, NTNG2, CARD8, UQCRH, CPNE2, UBE2L6, PER1, LSP1, S100A11, TRABD, IL16, TYK2, IRAK2, PHACTR1, CANX, ZMAT2, GSTP1, SELL, ZBP1, CEP19, LSM6, HP, GBP4, PGGHG, SRSF9, SYAP1, LRRFIP2, HIVEP2, GTF2A2, CHMP2B, EIF4B, DUSP21, IFRD1, SSR2, LTB4R2, RALGDS, FOXN3, ATOX1, PRMT2IP, MSRB1, ST8SIA4, RAB27A, APC, MGAM, CHMP4B, CLINT1, NIPBL, PTAFR, ERC2, LBR, MKNK2, PCNX1, KATNBL1, CPD, CEBPE, PARP10, CDADC1, ACOX1, PKM, APOL6, CFDP1, DDT, LRRK2, KCNE3, CABIN1, IL1RAP, DCUN1D3, NDUFB1, GK2, BICD2, NAA38, FERMT3, CLEC4E, MARK2, RBL2, ZBTB20, CCL3L3, CCRL2, TAGLN2, S100A6, TGOLN2, AKAP9, CLC, KBTBD7, ALOX5AP, PTGER4, IL17RA, ARHGEF1, ATP5MF, SLC20A1, SPI1, TGFBR2, C11orf21, HLA-DRB1, OPHN1, LAMTOR1, ATP6V1F, DYNLT1, GPR27, IFITM3, GMIP, HNRNPA3, AGPAT2, TRIM21, ACP6, GPR84, CD93, APMAP, SERPING1, GBE1, COTL1, APOL1, NAP1L1, AAK1, TGFB1, CDKN1A, PRAM1, SVIP, CD300A, EIF4A2, CASP8, LST1, PXN, JADE1, OLR1, MBD4, ARHGEF6, ERP29, SLK, NFKB2, KLF13, CHD1, TBL1XR1, CLEC12A, CEACAM21, ERV3-1, SPEN, PACS1, ARHGDIA, MKRN1, CPQ, DHRS9, PRKCB, REPS2, CTSS, TSPO, EGLN1, ROGDI, VNN2, ADPGK, PTX3, HCAR3, SEC61B, KIAA0319L, COX6B1, ATP6V0B, PDLIM7, RGS19, UBA52, DHX34, BAZ2A, MORF4L2, YWHAH, DDIT3, CAPG, CYSTM1, DPEP2, ATP6V1A, IL1A, KIAA0930, KIAA0232, MPZL3, BNIP3L, GCLM, RNF24, CCDC88B, TMEM123, ZNF467, UBN1, SLC25A13, ARHGAP42, EIF2S2, SETX, SHISA5, EHD1, BTN3A1, HLA-E, RCN3, CALHM6, TM9SF3, NDUFB2, ARPC2, NCOA7, NABP1, RASGRP4, ALPK1, TWF2, PLEKHO1, WWC3, NUDT3, NUP58, VCPIP1, STAT5B, INTS6, COXFA4, SORL1, BIRC3, TET2, GRK6, GIMAP4, ZNF106, ARPC4, BHLHE40, YBX1, CXCL2, AP2S1, CXCL16, NLRC4, SLTM, FBXL5, RSL24D1, KDM3A, ALDH3B1, PHF20L1, LYZ, SNX3, CSTA, RRAGC, FNDC3B, DCAF10, GNAS, DHRS7, DIAPH2, CEP170, SSR4, JOSD1, YIPF4, BACH1, ZBTB44, SF1, MIDN, PLEK, CAT, MSRA, KCNAB2, CMTM2, CD46, HMGB2, RBMX, TAP1, QSOX1, HERPUD1, FRY, CORO1A, ATP2A3, ZC3HAV1, DAZAP2, DOCK8, LPCAT2, DCP2, TBC1D7, SERPINB10, NR3C1, ARHGAP4, OGT, ABTB1, NCOA1, RNF166, EGR3, HRH2, MANSC1, CLIC1, TNFRSF1B, HSPBP1, EIF1AY, OAS1, IL1B, MAP1LC3B, TMEM63A, EIF4G2, IFI30, ARFGEF1, SUCLG1, TBCA, RESF1, PLCB2, UBE2B, PPP1R15B, TOPORS, RHEB, RBCK1, CXCR1, N4BP2, TSTD1, HIPK2, CCNL1, OAS3, SP110, SLC38A2, GSTK1, IL1RN, SH3BP5, GDI2, USP10, ARHGEF2, B2M, IPCEF1, NDUFC2, FNIP1, RBM5, GTPBP1, CLEC4A, DSE, PGLS, SAMHD1, STXBP2, STAT6, APOBR, IGF1R, LAIR1, NFKB1, RNASET2, PTPRE, FNDC3A, SEC61G, RBX1, DDX17, C1orf162, APBB1IP, HNRNPDL, EIF1AX, EML4, CSNK1G2, RASAL3, P2RY13, PHC3, PDXK, SLC12A9, NDUFA1, GLA, HDAC7, ACAP1, ZNFX1, GRN, TRIM38, HMGN1, TUT7, G6PD, CD68, SEC11A, BTN3A2, SECTM1, CLEC5A, IGF2R, S100A4, BZW1, RGS14, CIB1, VASP, ID2, EEF1D, EEF1A1, ATXN7, FOSB, CAP1, CDK19, WSB1, ARG1, COMMD6, KBTBD6, IRF7, PECAM1, AGTPBP1, CYBB, TNKS2, GPCPD1, PRKCD, UGCG, GPR155, PPM1F, EIF4E3, COX5A, DOCK4, RAC1, ANXA5, CKAP4, PPP2R5C, CD47, GPI, PSMA2, NDUFA3, RNF13, ELF2, KAT6A, MME, ZNF117, TBC1D1, CYRIA, ACTN1, QPCT, DNTTIP2, CALM1, EIF1, ARL8B, USP32, ZNF207, MAF1, TNFAIP6, CREB1, ADD3, TRANK1, RABGEF1, ACTR2, KMT2C, DUSP22, XBP1, SLC71A2, TIMP1, MAP3K8, IRF9, DDX3X, IRAG2, HCST, ELL2, CCL4, ETV6, TRIQK, C3orf62, MYO1F, TCP11L2, HM13, GUK1, KLF3, B3GNT5, CEBPA, EGLN2, TYMP, TBCB, ARPC1B, CCM2, SH3BP2, TFDP2, HNRNPA1, SPN, U2AF1, NUDT4, HK2, LILRA2, SERP1, ADSS2, GPBP1, XRN1, PSME2, NKTR, NLRP3, ACTN4, CITED2, FAM8A1, CASS4, ABCA1, FGD3, KIF1B, ATF7IP, TNFAIP3, AGL, C1orf56, ATM, H2AC6, NLRP12, CSGALNACT2, DHX36, HINT1, OSM, IL18R1, MAFF, ATP5MK, HCAR2, SLC25A40, RSAD2, HERC5, SREK1IP1, SETD2, TCIRG1, OAS2, HPCAL1, PGK1, ZRANB1, RAB5C, CANT1, VNN1, LAMB3, ZNF516, PSMB8, REL, CD44, CCL3, VAMP2, ABCA13, PPIP5K2, TMUB2, MIS18BP1, H2AC18, RHBDF2, SF3B1, RRAGD, ANAPC16, KIAA0040, SUMO2, NBPF10, FAM50A, SPP1, PIK3CD, EIF4A3, UNC13D, NSFL1C, PHLDA2, HAL, TFF3, CDKN1B, DICER1, FES, CD74, LMTK1, SERPINB9, TCF25, SYNCRIP, CD82, GNAI2, TSEN34, ARLN, UBR2, STOM, LYPLA1, ATP6V0E1, CD164, ATP5MC2, WDR82, AKNA, SLC75A1, CXCR4, BPI, IFIT1, ARHGAP26, H2BC12, DIP2A, EIF2AK2, ANKRD13D, KLF5, S100A9, MSL1, SOD2, NFKBIA, EXOSC4, ZDHHC18, ATP6V1E1, STX7, METRNL, STX16, TSPO2, CDCA7L, MIF, ZNF292, TANK, VAMP5, KIDINS220, APLP2, LGALS9, CD24, RLF, HNRNPF, USP4, SRGN, OST4, VSTM1, PSMA1, UBR4, STK17B, NR4A2, PFKFB3, SKAP2, CIRBP, PLBD1, FGL2, ANXA3, HLA-A, TLE3, DYNLRB1, ERICH1, CFP, PRR13, CACYBP, FAM107B, PHIP, YPEL5, ITGAM, CD177, KRT23, FKBP1A, NOTCH1, HNRNPH3, MGRN1, SLC15A4, WIPI2, HIF1A, SFPQ, SERPINA1, SLC43A2, ETS1, DEK, ST13, BCL2A1, BAZ1A, GADD45A, MPPE1, KLF7, CTSB, GADD45B, TUBA1B, NAPA, TFDP1, MKLN1, ATP5PF, VAMP8, ZDHHC3, LRP10, PPP4R3A, CREBRF, M6PR, IFI35, FBXO9, CXCL1, TP53INP2, FAM120A, TMCC1, DOCK5, DYNLL1, LAMTOR4, C16orf54, BAZ2B, LAP3, CASP1, ANKRD13A, KANSL1, SRRM2, FMNL1, RGCC, TPM4, PYCARD, BCL3, SELPLG, SENP6, DAPK2, SAMD9, RNF144B, RAB32, YPEL3, PHOSPHO1, OAZ2, NINJ1, MMP9, NSA2, CDC42SE1, SNRPD2, PRKAA1, TGM2, NXF1, H6PD, NKG7, GABARAPL2, DEFA3, SNRPD3, LTF, FKBP5, ADAR, MARCKS, H2AZ2, LASP1, PPP1R12B, BTG2, RASSF2, NLRC5, TNKS, PSD4, RBM23, SCLT1, SPAG9, TUBB4B, RNASEK, ANXA1, NR4A3, RIGI, PPP4R1, SSBP1, TCP1, LCP2, EDEM3, STK40, MAPK12, SERF2, PSAP, CEBPD, TRIM56, RUBCNL, PHF12, TLR4, CARD16, WNK1, STK38, CEP63, UXT, RAB7A, SNAPC1, FTH1, EIF3K, CPPED1, LAMTOR3, EPSTI1, CFL1, RNF7, LGALS3, AICDA, GNPDA1, CLEC4D, FOXN2, ARID4A, TBC1D15, UBALD2, HSD17B12, NUCLEOLIN, WTAP, CCPG1, PPP1R12A, CD48, CAMK2G, RICTOR, AMD1, TBXAS1, ANKRD44, MBOAT7, GNAQ, NFKBIZ, RASGRP2, IER3, MEGF9, CCDC125, TAPBP, NDUFB10, MAPK1, NFE2L2, NDE1, ARL6IP4, TXNIP, JUN, DMXL2, ATP5F1E, CCNI, STK4, PTPRC, IGSF6, FFAR2, PLIN2, ZNF652, SNX31, ATP6V1G1, SPOPL, PIM3, RAB6A, LPGAT1, CYFIP2, UQCRB, NUP214, RTN3, PLSCR1, MYH9, GBP2, XRCC5, BST1, MSN, BLOC1S1, NFAM1, PRKD2, FLNA, MFN2, SLC44A2, HK3, SYNE2, TFEB, KLF10, STK10, JAK1, PTPN18, MARCKSL1, YWHAE, WWP2, DUSP2, RSBN1, PTPRN2, NOP10, OSCAR, MRPL51, GNB2, C3AR1, VEGFA, MSL3, DUSP6, DUSP1, GK, PFKFB2, SORT1, CST7, DCTN5, INKA2, NQO2, CYTH4, PPP1CA, PIK3CG, SAMSN1, ZFYVE16, NADK, RERE, TRIR, TNRC6B, FAS, HNRNPH1, GBP1, FLOT2, RYBP, F5, PNISR, MPZL1, NICOL1, ATP13A3, FCGR3A, RANBP2, ATP5F1C, CD14, R3HDM4, ATG16L2, MYL6, POMP, ALDOA, SRSF11, ORM1, SLC19A1, SELENOK, EIF3F, GPX4, PAXBP1, EPB41, BRAF, ANXA4, BCAS2, DYNC1LI1, PPP1R15A, SMAP2, ATP6V0C, PDHA1, ARMH1, ATP2B1, BASP1, FAR1, IL1R1, DAPP1, GALNT1, PSMA7, POLE4, DEF6, ATP5PO, GNAI3, ADM, NCF1, ARHGAP30, CLEC7A, PROK2, WIPF1, TMEM258, SCP2, TAGAP, GPAT3, YWHAB, RFLNB, ABCG1, ICAM1, FRMD4B, S100A12, CA4, STX10, ECHDC1, ZFP36, GCA, LIMS1, ARL5B, EVI2B, ARL6IP5, PKN2, PHACTR2, COX8A, IL4R, FCAR, TMEM164, CHMP5, NBN, TRIM22, BRK1, FOLR3, LARP4B, ELOC, WASF2, DDX6, KDM7A, JARID2, SRP9, IRAK3, PRKACA, PPIA, PNN, ITGAL, KDM6B, ZNF770, MS4A6A, S100P, PML, ATF6, LTAP1, IFT20, PLAUR, PMAIP1, XAF1, CCND3, CHCHD2, FUT7, ETS2, CTDSP1, SEC14L1, NLRP1, SNRPG, UQCRFS1, LDHA, UNC93B1, NUP50, UQCRC1, MX1, SAT1, COX6C, LILRB3, KDM4B, CAMP, FCER1G, HNRNPC, SPPL2A, CCL4L2, IDS, ARHGDIB, GLIPR2, DGAT1, BRI3, RNF19B, PABPC1, ANO10, OGFRL1, ULK1, TMEM154, H1-2, SH3BGRL3, LAMTOR5, CTDSP2, PFN1, CMTM7, TRAPPC11, SQSTM1, UPF2, FAM177A1, SLC25A6, ARF4, HIPK3, GNG2, IFIH1, ENTPD1, CNN2, TNFAIP2, CHD2, NCKAP1L, PLAC8, SIGLEC10, SNIP1, NDRG1, APOL2, CSRNP1, DDX3Y, RAB31, SOCS3, PAG1, ERBIN, CKLF, AGFG1, PDZD8, ZRANB2, LRG1, NCF4, H1-10, IFITM1, TPP1, NMI, CSTB, PRKDC, TMOD3, PTPN12, TRAFD1, FRAT1, MGAT4A, ZNF33A, PLEKHG3, OAZ1, ATP6V1D, TUBA4A, ADISSP, EEF2, SYK, PNPLA2, GAS7, GLRX, ISG20L2, MAP3K1, CAPNS1, SNX10, OLFM4, LACTB, COX7A2L, OSBPL8, GLIPR1, CDKN2D, RBM17, TOM1, RIPK2, NCOA4, SLA, MED13L, SCAF11, NDEL1, SLC25A37, MGAT1, LRRC25, SSH2, CHIT1, CD274, EMP3, ADAM19, VPS8, RABAC1, SULT1A1, IRAG1, PLXNC1, IKZF1, SPOP, RNF130, OXSR1, ACSL1, KPNB1, BPTF, IQSEC1, AQP9, RXRA, PPDPF, FUS, IER5, PARP14, B4GALT5, PDE4B, TNFAIP8, CREB5, N4BP1, COX7B, TMEM140, MZT2A, PELI1, MCOLN1, LRPAP1, ANP32B, MCEMP1, TMEM91, SLC8A1, SPINT2, DGKZ, FKBP8, ETF1, ANAPC15, TBC1D10C, PISD, BTF3, SLC45A4, RNF10, TSC22D3, CYLD, XPO6, COX17, S100A8, NRBF2, GRINA, MZT2B, ISG15, NPC2, EEF1B2, ZNF217, SCPEP1, NPEPPS, MOB3A, TMEM131L, IL6R, GYS1, SYTL1, AP5B1, CLEC2B, MAPK14, RGS18, IFIT5, EDF1, SYNE1, CEACAM1, ERO1A, LTB, RNPS1, CCL3L1, UGP2, RAB11FIP1, FCGRT, PRDX5, EMD, PI3, FAM91A1, RUNX1, TLR8, IFI16, DARS1, RIOK3, MMP25, UBC, COPS9, ATOSB, SAMD9L, ANKRD12, APOE, CYTIP, ITGAX, VPS9D1, NDUFA13, KCNJ2, ANPEP, IFI6, RBM6, TCN1, EMB, SNX17, LYSMD2, CCDC85B, CSK, CR1, ITPK1, TTC14, FOSL2, SERPINB1, MBD2, CSF3R, AP3S1, FCGR3B, DDX60, IDI1, RABGAP1L, VPS37B, COX7A2, P2RY14, LY96, TAP2, RIF1, PHF11, DTX3L, PSTPIP2, KDM5A, ZNF148, SLC3A2, RAE1, FBXW2, PADI4, RIN3, ICAM3, N4BP2L2, PCBP2, P4HA1, SLC37A3, ATP5F1B, CREM, ZFP36L2, SEMA4A, CNTRL, TESC, TRIB1, P4HB, C11orf58, NUB1, CSGALNACT1, CBX3, FCGR1A, DBNL, COXFA4L3, SHFL, SLC43A3, CTSD, MMP8, ATP5F1D, CXCL8, OGA, RSU1, TNFRSF10C, NSMAF, TMSB4X, ELAPOR1, ZNF267, C5AR1, CCDC69, COX4I1, CTBS, SMDT1, CRISP3, SOS2, PLEC, NAMPT, NIN, NDUFB8, FPR2, AZIN1, CCNJL, PRMT2, OSTM1, APOBEC3A, MNDA, CFD, FAU, ATP11B, BDP1, MAPK3, FYB1, MECP2, ZC3H12A, SLC2A3, RAPGEF2, IRAK1, TKT, DEGS1, LPCAT1, RAB5IF, PKN1, RBP7, HMGN2, NDUFS5, SERPINB11, GAPT, FRAT2, XRCC6, ACKR4, SHKBP1, HILPDA, CYBC1, CCR1, UBL5, ARPC3, RSRP1, ADARB1, SRSF3, SLC36A4, FAAP20, CEACAM8, PBXIP1, TAOK3, GYG1, HLA-DRA, IVNS1ABP, PLIN3, RALBP1, ARRDC1, ATP6V0A1, PNPLA8, TOMM7, NBEAL2, PADI2, PTGS2, FXR1, SFXN1, ACTB, LRCH4, ESCO1, B4GALT1, IL13RA1, FCGR2A, SCARF1, ZC3H11A, PYGL, ARHGAP45, SLC40A1, DUSP11, SCAND1, GLUL, CEACAM3, STX3, TBL1X, PRRG4, IL18RAP, ZMIZ1, ANXA11, DYNC1I2, SP140, ENO1, PPP1R18, BCLAF1, MPC2, SSR3, DGKD, ATP5ME, MDM2, TNFSF13B, IFI44L, ZEB2, CD37, IFIT3, UBE2R2, PLPP3, VSIR, MYO1G, LY6E, CCDC93, CAST, H3-3A, NDUFA11, JMJD1C, CLIP1, TOB1, GDE1, ANKRD22, RAB21, DDIT4, NAPRT, SLC7A5, CNPY3, PIK3AP1, TMSB10, PHC2, TSPAN2, RHOG, COL17A1, ADGRE2, PIM1, LYST, PPP1R9B, GPSM3, AFF4, EHBP1L1, RAB20, RAB37, PCGF5, UBB, PDIA3, ACTG1, FCGR2B, EIF3E, MAST3, CD55, RSRC2, PGD, CRISPLD2, UQCR10, PILRB, NDUFS6, GGNBP2, SEC63, PSME1, SLCO3A1, RCSD1, STMP1, SAFB2, DYSF, TRA2B, IRF2, RNF213, UBE2S, CITED4, CD53, TIMM8B, RBM33, RETN, IL10RB, DENND3, ARHGAP24, TRPM2, TNRC18, ROPN1L, WARS1, GSN, RHOQ, ARAP1, MICAL1, ENY2, NSUN6, ITGB2, ENPP4, RGS2, NACA, FOXO3, AMPD2, ZFAND5, FTL, TACC1, MIMS1, TP53I11, NT5C3A, UQCR11, EIF3L, SPTBN1, IL1R2, ARID1A, RIPOR2, ZYX, ATP6V1B2, DDX18, VIM, PRKAR1A, GTF2I, ARID2, SRPK2, NDUFB11, CXCR2, RASSF3, RBM3, ABHD5, MAPK11, HLA-C, MX2, EIF1B, TUBA1A, HEBP2, LPIN2, RBPJ, RAB1A, RCOR1, CD300LF, TXN, GRK2, TRMT112, PPIF, SLC11A1, MVP, SMG1, JUNB, TNFRSF14, PSMB3, LILRA5, JAK3, BIN2, DGLUCY, RAF1, AFF1, GAPDH, TM9SF2, HSH2D, IL2RG, CDA, SIPA1, C19orf38, FOS, CFLAR, PSMB2, HLA-DQB1, TRAPPC1, ERGIC1, HLX, TNFSF10, MAP3K11, NSD3, IRF2BP2, MIIP, TIMP2, CCNDBP1, RNPEPL1, TPI1, FCN1, SNRPB2, CELF2, OASL, PIP4P2, PGAM1, MBOAT2, NFKBID, LGALS1, ANXA6, CELF1, ARID3A, RSBN1L, PRPF38B, DSC2, AZI2, THBD, TKTL1, NDUFB4, LNPK, RAB3D, PFDN5, ALOX5, ROMO1, TREM1, CTSH, IRF1, LSM7, MAPK6, NUMB, SCO2, ARAP3, RBM4, CNTNAP3, CD63, KLF2, GSR, PGLYRP1, PTPN6, ARHGAP9, SH3BP1, VPS13C, COX7C, SRPK1, STX6, CHORDC1, ATP5MJ, GBP5, CAMK1D, CSF2RB, MDM4, SEMA4D, BCAP31, GPR65, PIGX, CXCL11, CARS2, PCMT1, TMX4, CTSC, CD83, STAT2, AP1S2, STAT1, MEFV, LTA4H, SP1, AGO4, SRSF7, CDC42SE2, TGFBR1, SLPI, TMEM170B, RILPL2, SUSD3, RNMT, MPHOSPH8, CHI3L1, NUFIP2, MAT2A, SGK1, SP100, TALDO1, REEP5, PARP9, PTPN22, DAD1, ATP5IF1, HLA-F, ADGRE5, PNRC1, PLCG2, CPNE3, EIF4A1, FLOT1, EGR1, HELZ2, ARPC5, LENG8, ORAI2, JAML, NDUFB7, DDX21, PTMA, IFI44, CYBA, ATP6V1C1, SNRK, STX4, SMCHD1, PLEKHB2, GIT2, LUC7L3, ZCCHC2, NCBP3, FAR2, IQGAP2, NPM1, VCL, HES4
Column: mmc7.xlsx-Supplementary_Table_2-Supplementary_Table_2_List_of_signature_genes_expressed_in_10_neutrophil_clusters

Genes (1655): RFLNB, BBLN, ARPC2, RILPL2, SCO2, CD164, EGLN1, LPIN2, CYSTM1, SNX10, RAB20, HCST, RAPGEF2, CEP19, RBM5, RGL4, RIN3, IL1A, FOXN2, CMTM7, ANXA3, LRCH4, CLIP1, H2AZ2, VPS13C, ATP5MK, BPI, MIDN, CCR1, NPEPPS, UBR2, FMNL1, UQCRFS1, PLP2, TRIB1, LIMD2, ZNFX1, TNFAIP3, FUT7, S100A12, TBXAS1, ZNF117, B4GALT5, METTL9, STK40, RNPEPL1, CYFIP2, FRMD4B, RNF7, N4BP1, NDUFB9, TRIM22, PXN, OAZ1, SRGN, DIP2A, CEP63, SAT1, FCN1, B2M, IVNS1ABP, TLR4, VPS8, SLC40A1, RBM6, RIPOR2, SFXN1, SFPQ, MED13L, BRAF, DEF6, DHRS9, NFKBID, CALM1, ZCCHC2, VAMP5, LAMTOR5, IGF1R, MDM4, MICAL1, CORO1A, SETX, HCAR2, PHACTR2, KLF2, FOSL2, TMSB4X, PNPLA8, EIF4B, PRKDC, MPPE1, ENPP4, THBD, BTF3, GTF2I, RASGRP2, IFITM3, RSBN1L, ADPGK, PLSCR1, CCL4, SP110, GK, DEK, H1-2, SLA, CXCL2, CEBPD, NAP1L1, PRDX5, DYNLRB1, RRAGC, ACTN1, PIM3, KBTBD6, MOB3A, CD55, ARPC1B, IPCEF1, LNPK, ARHGDIA, OAS3, ANAPC15, USP4, IFIT2, OGT, CCDC88B, GBP2, OSM, UPF2, SPTBN1, RNF130, BOD1L1, IL18R1, PTBP3, PFDN5, NIBAN1, ARAP1, EIF3K, GPR84, TGFBR1, TMEM63A, CARD8, TANK, MGAT1, UBA52, TAGLN2, GRN, SPPL2A, RC3H1, NAMPT, SPAG9, RGS18, SULT1A1, STEAP4, PFN1, HLA-A, RXRA, CSRNP1, HP, WWP2, NLRP12, BCLAF1, S100A4, ELF2, CREB5, ICAM3, FCGR1A, TRANK1, FLOT1, ARPC5, PIK3AP1, NR4A3, MSN, PTGER4, NFE2L2, TPI1, GPAT3, HMGN2, PLAC8, SLC25A40, ALDH3B1, UBE2L6, NFKBIA, EHD1, IFIT5, TP53INP1, S100P, IFIT1, WASF2, ATM, STK4, WDR82, IRAK1, ST13, RHEB, PLIN2, SLC37A3, MYL6, IFI16, COPS9, TRPM2, NDUFB2, CD24, CITED4, ITGAM, WARS1, ERP29, TIMM8B, PI3, DUSP1, DICER1, HMGN1, CDKN1A, CD47, ABHD2, AGPAT2, TTC14, MAFF, CDADC1, MGRN1, FKBP5, RAB21, SH3BGRL3, APMAP, NUP214, RABGAP1L, ULK1, GGNBP2, EPB41, LSP1, YWHAB, SMDT1, FBXL5, SLC43A3, ERV3-1, ZNF33A, NDE1, STAT2, SH3BP2, RSL24D1, NBN, CTDSP1, BTN3A1, CYRIA, ATP5IF1, ROMO1, PPP1R15A, ARHGAP26, ANPEP, AP5B1, UQCR10, GALNT1, SPEN, LAMTOR3, CCL3L1, DYNLT1, H2AC18, N4BP2, NKTR, NDUFB7, GTPBP1, DOCK8, ZNF217, IFI44L, CDCA7L, TNFAIP6, SYAP1, CITED2, IRAG2, ATOX1, PDLIM7, TMUB2, USP32, APAF1, GPR27, ACTR2, TSEN34, EEF1B2, RBM33, LRPAP1, ZMAT2, MAP3K8, TNFAIP8, KBTBD7, JARID2, GIMAP4, WWC3, MKLN1, PPP2R5C, ISG15, METRNL, ATP6V0C, IL6R, COX7A2L, DDX17, MIF, SLC8A1, NCOA4, HLA-DQB1, EIF1AY, WIPI2, RCSD1, LCN2, CAP1, TAP1, NBPF10, LENG8, FKBP1A, PTMA, RAB7A, IL17RA, C5AR1, NUB1, TIMP2, KLF7, JUNB, COX6C, S100A9, CSK, MLLT6, TRIQK, FGD3, NICOL1, DOCK5, NSMAF, LST1, RICTOR, FAM50A, TCF25, ZNF207, PRKD2, TMCC1, XAF1, TRIR, RNF10, EMP3, PPIP5K2, ATP5F1B, HPCAL1, CEBPE, LYPLA1, DDX21, R3HDM4, PHC2, VPS9D1, C16orf54, RNASET2, RRAGD, WSB1, ATP2B1, IGF2R, ATP6V0A1, JMJD1C, P2RY13, RSRP1, NAPA, FAAP20, YIPF4, C6orf62, MARCKS, NLRC4, PLAU, PTPRE, ARID4A, DHRS7, RIPK2, OSBPL8, CDC42SE2, VAMP8, FERMT3, MAP3K11, LDHA, WTAP, DUSP2, SSBP1, TXN, AKNA, ARHGAP25, GNAI2, C11orf21, IL1B, RAB27A, SYK, GADD45A, HCAR3, AZI2, MKNK2, CFDP1, RSAD2, PPIF, RBM23, AAK1, OSCAR, GSTO1, PELI1, CD37, COX7C, ATP6V1C1, NDEL1, GAS7, IL1R1, ACTG1, ORAI2, CHD1, VSIR, SLC3A2, SAMD9L, ARG1, NADK, RAE1, OAS2, TNFRSF14, CREBRF, SNX17, KPNB1, FCGR3A, MX1, ARHGEF6, PHF20L1, STX6, CKLF, SRPK2, TPT1, PSMB2, CSTB, ADD3, ATP8B4, HM13, CYBA, PDHA1, HK2, HRH2, FES, PRKAA1, DIAPH2, EIF4A1, ARL5B, ELAPOR1, PSME1, CD83, DSE, ERICH1, FCAR, TUBA1A, PSMB9, CNN2, RGS2, TBL1X, UNC13D, HNRNPC, GNG2, PDZD8, COXFA4L3, ZBP1, IDS, MYL12A, LILRB3, OLR1, P4HB, UBE2R2, ADAR, IRF2BP2, TMEM123, SSR4, NCKAP1L, NXF1, HSH2D, C3orf62, CLEC12A, CLEC7A, SLK, CLEC5A, PML, HELZ2, PSD4, UBB, KIF1B, OSTM1, PLEKHO1, PLIN3, SELENOK, S1PR4, SORL1, CHMP2B, DGLUCY, IL1R2, SYNE2, NCOA7, FGL2, DEGS1, SREK1IP1, TLE3, PACS1, SLC71A2, PSMB3, TP53INP2, ARLN, RUNX1, SEC22B, HIVEP2, AMD1, GSN, STXBP2, NCF4, ITGAL, ANP32B, CYTH4, RBM3, FRAT1, TRMT112, CANX, GMFG, PKM, SP1, OXSR1, IER3, PHLDA2, RNF19B, SUMO2, RTN3, CCL3, FCER1G, PLCG2, PCNX1, FAM177A1, HLA-E, HYCC2, PRKAR1A, CAMK2G, TPP1, CHMP5, UBE2S, HNRNPH3, CCND3, RGCC, SLC15A4, ATF6, SLC6A6, ATP5PF, PSMA7, UBALD2, FCGR3B, M6PR, CYLD, KIAA0232, SELPLG, EMD, VAMP2, GLRX, ABCA1, G6PD, TP53I11, RHOH, FLOT2, LRRC25, PYGL, BLOC1S1, SAMHD1, GDE1, ADM, ZRANB1, AGO4, UBR4, MECP2, TGM2, CPPED1, RBCK1, GAPDH, RCOR1, XPO6, FGD4, ROPN1L, IL1RN, WNK1, MSRA, RIGI, ARID1A, REEP5, UGCG, ESCO1, NDUFS5, ACAP1, MBD2, PCBP2, ZC3HAV1, NSUN5, LPAR2, SYNE1, AGFG1, EGLN2, NUP50, TUT7, PTPRN2, TALDO1, NUFIP2, ZBTB44, SYNCRIP, EIF1, ARHGAP4, PNN, CEACAM21, PTPN12, B4GALT1, AZIN1, DDX18, CD46, FPR2, GNB2, ABTB1, UQCR11, KRT23, MAPK6, LRG1, CTSD, NDUFB4, ARL6IP4, SERPING1, PRMT2IP, IL2RG, PLAUR, CHIT1, CLINT1, ATP5F1C, NUDT3, TSC22D3, PARP9, LPGAT1, IMPDH1, MBOAT2, SIGLEC10, TNKS2, CASP8, RLF, LCP2, BICD2, LGALS3, PRMT2, QSOX1, SLC75A1, DARS1, EIF4E3, NSA2, ISG20L2, RNF13, SVIP, TFDP2, EEF2, ORM1, MYH9, ARHGEF40, SLCO3A1, LAMTOR4, ANKRD13A, UBN1, P4HA1, TBCA, PARP8, ARHGAP45, PGGHG, PHC3, ABCA7, MZT2B, TAGAP, OGFRL1, PNPLA2, PSMB8, TGFB1, ATP5ME, DDIT4, TM9SF3, PTAFR, ACTB, SRP9, PPP4R3A, RAB5IF, YBX1, ETF1, MSL3, FOS, ATP11B, MNDA, RESF1, ANAPC16, RASGRP4, ANKRD44, TFF3, G0S2, SOD2, NCBP3, PGK1, APOL6, KLF10, CDKN2D, COX7A2, NLRP3, PGD, IRF9, CD74, SAMSN1, CCNI, ZC3H11A, NDUFA13, GNAI3, SNRK, ANXA6, ABHD5, DDX3Y, VSTM1, SMG1, HIPK2, KIAA0040, EIF1B, CMTM2, HLA-B, LACTB, TBL1XR1, HMGB2, NDUFS6, MAPK14, HNRNPA1, RALBP1, LAMB3, ZFP36L2, NDUFA1, SPN, ADSS2, DYSF, PISD, BTG2, ECHDC1, CST7, TACC1, U2AF1, CXCR4, ARHGDIB, GDI2, ARGLU1, RSRC2, SIPA1, IL13RA1, ARHGEF2, TOPORS, CSF2RB, ERBIN, ARRDC1, LSM6, FRY, LMTK1, DGAT1, SOCS3, SLPI, MYO1G, COMMD6, RALGDS, ANXA5, NUMB, FYB1, GBE1, PARP14, CEBPA, FCGR2A, CIB1, ZC3H12A, MARK2, MDM2, MAP1LC3B, IL10RB, PILRB, ARHGAP9, HIPK3, RAB1A, ZNF267, DNTTIP2, HERC5, APOBEC3A, CCL3L3, STK38, SEC14L1, MGAM, IL4R, SLC36A4, NR4A2, TMEM170B, ARPC3, PPP1R9B, ATP5F1D, JAML, PSME2, CR1, UBE2B, FFAR2, NDUFA3, H6PD, ADISSP, EIF2S2, TCN1, IFRD1, CDKN1B, PYCARD, GLIPR2, MYO9B, COX5A, DHX36, UGP2, TMEM258, DYNLL1, RHBDF2, UQCRB, ACAP2, HLX, GABARAPL2, IFI6, PGLS, EEF1A1, GSTK1, SLC11A1, EIF3E, FAU, STX4, RAB31, TESC, ARL6IP5, PADI2, VCPIP1, VNN1, PDXK, LILRA5, CEACAM3, CFP, RBM25, CD68, CLIC1, PGAM1, TYMP, IRF1, LTF, EGR3, ENTPD1, RBM17, ATP13A3, ATF7IP, NSFL1C, PRRG4, GADD45B, NDUFB1, PPP4R1, SSH2, CPNE3, CSGALNACT1, TET2, CD300LF, ITPK1, TKT, DTX3L, DOCK4, RYBP, KDM6B, YWHAH, LAMTOR1, PIK3CD, IRAK3, TNFSF14, SRSF7, ITGB2, EDEM3, SLC25A13, SERPINB10, PABPC1, TIMP1, DENND3, ATP5MJ, RAB37, AGTPBP1, MAST3, NDRG1, TBCB, RNMT, CD44, ANKRD22, CASS4, SLCO4C1, DDIT3, MPZL3, KCNE3, P2RY14, YPEL3, RASSF3, TRA2B, CAMP, PLEK, GLUL, LRRK2, CD69, MSL1, SERPINA1, PLXNC1, GPI, SLC2A3, XRCC6, ALPK1, BACH1, ETV6, FAS, PBX2, DCTN5, IGSF6, NTNG2, NOP10, ST8SIA4, COL17A1, NFAM1, ZFAND5, HDAC7, STAT6, PLPP3, TNRC6B, ELL2, VAT1, PDIA3, BIRC3, DYNC1I2, EIF4A2, ARID3A, CAPNS1, CD53, NIN, IFIT3, SRRM2, SPOP, STX3, H2AC6, ERO1A, MCEMP1, SLC19A1, HEBP2, ATP2A3, RABAC1, IL1RAP, TUBB4B, MCOLN1, VIM, PPP1R15B, SHKBP1, LGALS9, CTSC, LILRA2, DBNL, ENY2, MAPK1, UXT, NCF1, TAP2, LAIR1, NLRP1, IDI1, CFL1, FTH1, CXCR2, ANXA4, UBL5, APC, COXFA4, LRRFIP1, STX16, PLEKHG3, SEC63, KLF5, MMP9, PCMT1, HAL, NUDT4, APLP2, CXCL1, TFDP1, INTS6, SHISA5, CHMP4B, IRF2, DCP2, S100A11, GCA, ATP5MC2, AP3S1, CCNDBP1, PKN2, HLA-DRA, FAM8A1, ELOC, NDUFC2, N4BP2L2, NCOA1, PHACTR1, NDUFB8, SEMA4A, MIMS1, COX4I1, RAB6A, CDA, IL18RAP, CTSS, TRIM21, TUBA4A, TLR8, IRAK2, TMEM131L, USP10, NFKB2, PIGX, OAS1, ATP5MF, CYP4F3, CARD16, GNAQ, PIK3CG, UNC93B1, RBX1, CACYBP, SCAF11, DDT, JAK1, TNRC18, SPI1, MAP3K3, ADGRE2, XBP1, RNF24, SRSF11, NLRC5, RSBN1, SKIL, DDX6, ZFYVE16, PTPRC, ANKRD12, SNAPC1, NQO2, PPM1F, EXOSC4, FNDC3B, PHIP, LPCAT1, AP1S2, PTPN22, RAC1, GPX4, ARF4, ADGRE5, JUN, TMX4, GBP4, RAF1, NSUN6, NDUFA11, CDC42SE1, SELL, RERE, FCGRT, GMIP, CEACAM8, PRKACA, ATG16L2, STAT5B, STAT1, ZFP36, PTPN18, PRAM1, CHCHD2, MEGF9, TMEM91, MBNL1, TNFAIP2, ACTN4, PSAP, AGL, SEC11A, JOSD1, MAFG, HINT1, TGOLN2, CNTRL, PTGS2, DUSP6, APBB1IP, DPEP2, DAD1, ERGIC1, KMT2C, TSPAN2, RBPJ, ZRANB2, CCNJL, NFKB1, RHOQ, CYBC1, ATP6V1D, OGA, CBX3, AMPD2, KDM7A, BHLHE40, S100A6, PPP1CA, BZW1, ANP32A, GYG1, SNX3, SH3BP5, NIPBL, ZNF292, RNF166, TAOK3, REL, ATP6V0E1, OST4, PLCB2, UQCRC1, HNRNPA3, RNF144B, MX2, ACOX1, SERF2, LIMS1, NBEAL2, DHX34, SMCHD1, PIM1, SETD2, CD274, RCN3, MACROH2A1, CTBS, SERP1, TBC1D15, PRKCD, MSRB1, RASAL3, ATP6V1E1, POLE4, TOM1, C11orf58, YWHAE, ZDHHC3, AFF4, ARID2, HSD17B12, MPZL1, SRSF3, BRK1, SMAP2, EIF4A3, NADSYN1, SERPINB9, CMPK2, BST1, PADI4, DDX60L, FNDC3A, IFT20, GTF2A2, COTL1, ARHGEF1, SAMD9, PPP1R12B, EIF3F, ASAH1, CASP1, APOL2, PIP4P2, GPSM3, TXNIP, RACK1, ZNF516, HNRNPH1, RAB5C, RNPS1, ARFGEF1, CFLAR, BST2, EPSTI1, CCNL1, LY96, TMEM154, H2BC12, STK10, SNRPG, PSTPIP1, ICAM1, F5, NDUFB10, SCARF1, CYBB, ANXA11, STX10, DGKD, CALHM6, FLNA, RHOG, RNF213, ATP6V1F, HK3, NFE2, SECTM1, TRAPPC1, FRAT2, FAR1, EMB, CPD, RBP7, PER1, HBEGF, TNFRSF1B, CXCR1, SPINT2, TOB1, UQCRH, CTSH, MAP3K1, TBC1D7, GPR155, PRR13, PMAIP1, LTB, MFN2, SP100, MORF4L2, ARMH1, TOMM7, BCL3, CD14, TNFSF13B, PKN1, CFD, GLIPR1, TGFBR2, SHFL, ATP6V1G1, PNISR, IRF7, ATXN7, PSTPIP2, CHST15, MKRN1, TWF2, EGR1, FOSB, HLA-F, STMP1, SLC20A1, RAB3D, RGS14, BIN2, TBC1D10C, GCLM, GRINA, NOTCH1, MANSC1, KANSL1, RABGEF1, CCRL2, SCP2, NUCLEOLIN, JAK3, ACSL1, NMI, ZEB2, TSTD1, KLF3, PHF12, LSM7, MAPK3, SF1, CLEC4D, STOM, CYTIP, CRISP3, PPP2R5A, HES4, EML4, DMXL2, UPP1, DAZAP2, TM9SF2, PGLYRP1, ANKRD13D, SCAND1, FOXN3, AFF1, CLEC2B, ALOX5AP, MIIP, NDUFB11, PSMA1, KCNJ2, IER5, XRN1, TRABD, TPM4, TUBA1B, BTN3A2, SNRPD2, AP2S1, DEFA3, KDM5A, MS4A6A, RIF1, GNPDA1, ABCG1, FOXO3, HNRNPF, MVP, ISG20, NUP58, FAM91A1, C19orf38, PFKFB3, IFI30, MGAT4A, SSR3, UBC, IKZF1, GBP1, TYK2, ZYX, TAPBP, BASP1, LYSMD2, SNRPD3, FUS, DAPP1, CLEC4E, CAMK1D, CTSB, NAPRT, CIRBP, ITGAX, PROK2, CLC, TMOD3, AQP9, LY6E, APOE, CSTA, STK17B, PTPN6, SOS2, TCP11L2, CXCL16, DCAF10, CKAP4, KAT6A, SSR2, EIF2AK2, MIS18BP1, CLEC4A, ATOSB, LYST, DYNC1LI1, IL16, SPP1, RNASEK, FXR1, CD48, SNRPB2, H1-10, SCPEP1, TFEB, SLTM, CEACAM1, CCDC69, NFKBIZ, SRSF9, LBR, ZDHHC18, TRAFD1, FBXW2, CRISPLD2, GYS1, PPP1R18, DRAP1, IFI44, BLTP1, LYZ, LRRFIP2, SLC25A6, CAT, S100A8, ETS1, PPDPF, FAM107B, HERPUD1, PTX3, LTAP1, PLEC, ATP5PO, GPBP1, PRPF38B, NACA, YPEL5, MMP8, MYO1F, CHD2, ALDOA, PAXBP1, EIF4G2, ALOX5, IFI35, KDM4B, ZMIZ1, ZBTB20, OAZ2, CD63, KDM3A, RETN, KIAA0930, ATP6V1B2, PPP1R12A, CCL4L2, MBOAT7, SCLT1, MAF1, ZNF770, ENO1, COX7B, SF3B1, H3-3A, PCGF5, CPNE2, GLA, SLC25A37, LGALS1, NINJ1, MRPL51, RSU1, CXCL8, SYTL1, ZNF467, OLFM4, RAB32, VPS37B, BCAP31, PHOSPHO1, CANT1, CD300A, TRIM38, ARL8B, SLC12A9, HILPDA, GPR65, PPIA, ARAP3, ARHGAP30, TSPO, APOL1, SENP6, JADE1, CLCN7, OASL, GRK6, NKG7, NR3C1, COX17, CHORDC1, SEMA4D, SKAP2, TNFSF10, HNRNPDL, HLA-DRB1, MAT2A, IFIH1, ID2, SQSTM1, XRCC5, FOLR3, SLC7A5, LTB4R, ANXA1, LASP1, NRBF2, ATP5MG, ACP6, SLC43A2, HIF1A, IQSEC1, CDK19, RGS19, NAA38, TCP1, LAP3, BPTF, H2BC21, GSTP1, BCAS2, LUC7L3, FBXO9, EHBP1L1, CAPG, VASP, POMP, PBXIP1, BAZ1A, MARCKSL1, CD177, BRI3, NPC2, HLA-C, CELF2, TREM1, PARP10, SUCLG1, WIPF1, CAST, FNIP1, IRAG1, INKA2, CABIN1, CSGALNACT2, FCGR2B, LTA4H, PDE4B, CSNK1G2, DAPK2, MBP, ABCA13, SLC45A4, IQGAP2, CSF3R, C1orf56, STX7, DDX60, FTL, ETS2, EEF1D, ROGDI, KATNBL1, MPHOSPH8, GSR, VCL, NPM1, MPC2, MZT2A, B3GNT5, EIF3L, SERPINB1, PSMA2, GAPT, ADAM19, FAM120A, ZNF106, TCIRG1, SP140, ATP5F1E, SGK1, KIAA0319L, GUK1, DCUN1D3, CCDC125, CCDC93, PAG1, VEGFA, RIOK3, GNAS, AKAP9, TBC1D1, C3AR1, QPCT, PHF11, BAZ2B, ZNF148, SRPK1, MEFV, CD82, ATP6V1A, SUSD3, NABP1, CCM2, SLC38A2, BDP1, GBP5, CA4, DSC2, PFKFB2, ZNF652, COX8A, NSD3, CCPG1, BNIP3L, TRIM56, PLBD1, LPCAT2, RASSF2, PECAM1, EIF1AX, CNTNAP3, SEC61G, TMEM164, APOBR, DDX3X, ANO10, KIDINS220, TMSB10, CNPY3, EDF1, CD93, SPOPL, GIT2, RBMX, NT5C3A, ATP6V0B, CELF1, CREB1, SEC61B, CPQ, KLF13, EVI2B, CCDC85B, POLR2L, CARS2, GPCPD1, COX6B1, FAR2, RAB11FIP1, GRK2, MME, RUBCNL, LARP4B, ARHGAP24, MMP25, C1orf162, PLEKHB2, ARPC4, BCL2A1, VNN2, DGKZ, TMEM140, PRKCB, KCNAB2, CREM, CEP170, LRP10, CHI3L1, BAZ2A, SLC44A2, RBL2, CTDSP2, RANBP2, TLR6, SORT1, MBD4, IFITM1, PNRC1, TNFRSF10C, FKBP8, SAFB2, REPS2
Column: mmc7.xlsx-Supplementary_Table_2-Unnamed_7

Paper: PMC12613047 (part 1 of 2)
